Source: Rummagene, which extracts columns of genes from supplementary tables. Genes are given as human symbols even where the study used another organism, and not in the table's order.

Genes (10): BMP1, OSM, SPP1, IL6, BMP2, BMP6, FGF2, GAPDH, PTHLH, BGLAP
Column: Table_1.docx-0-Gene
Caption: obtained from Sangon Biotech Co., Ltd. (Shanghai, China), and these sequences are summarized in **Supplementary Table S1**  Click here for additional data file

Paper: PMC8490662
